Paper: PMC7176143
Source: Rummagene, which extracts columns of genes from supplementary tables. Genes are given as human symbols even where the study used another organism, and not in the table's order.

Column: pntd.0008167.s001.docx-0-Symbol
Caption: SYBR Green PCR Master Mix (Thermo Fisher Scientific) and primers for the respective genes (**S1 Table**)  Genes and primers used in this study.(DOCX)  Click here for additional data file
Genes (15): CAMP CTSB CTSL CXCL8 DEFA1 DEFA4 DEFA5 DEFA6 DEFB1 GNLY HAMP HDAC1 LEP MPO PTEN
